Source: Rummagene, which extracts columns of genes from supplementary tables. Genes are given as human symbols even where the study used another organism, and not in the table's order.

Genes (15): ALAD, ATF4, CIAO3, FBXL5, GLRX5, HSCB, IREB2, ISCU, KEAP1, LYRM4, MMS19, NFS1, OGDH, PTPRU, STEAP3
Column: v1.xml--Antigen

Paper: PMC6911770
